Paper: PMC10769395 (part 1 of 6)
Source: Rummagene, which extracts columns of genes from supplementary tables. Genes are given as human symbols even where the study used another organism, and not in the table's order.

Column: media-2.xlsx-S2D_EF_Repressed_genes-Ebegboni_et_al_Supplemental_Table_S2D_Increased_expression_following_depletion_of_EWSR1_FLI1_TC-32_TC-71_and_A673; media-2.xlsx-S2D_EF_Repressed_genes-Unnamed_6; media-2.xlsx-S2D_EF_Repressed_genes-Unnamed_12
Caption: and identified the differentially expressed genes (DEGs) (±1.5-fold change; FDR <0.05) (Supplemental Fig. S1B, **Supplemental Table S2**)  Supplemental Table S2: RNA-seq analysis of EWSR1::FLI1-depleted EWS cellsA: TC-32 cells - RNA-seq analysis following depletion of EWSR1::FLI1B: TC-71 cells - RNA-seq analysis following depletion of EWSR1::FLI1C: A673 cells - RNA-seq analysis following depletion of EWSR1::FLI1D: Increased expression following depletion of EWSR1::FLI1; TC-32, TC-71, and A673E: Decreased expression following depletion of EWSR1::FLI1; TC-32, TC-71, and A673F: Gene ontology analysis - Increased expression following depletion of EWSR1::FLI1G: Gene ontology analysis - Decreased expression following depletion of EWSR1::FLI
Genes (1046): NDRG4, MAP6, GASK1B, RAP1B, PLEKHG4, SH3GLB1, HIVEP2, SCARF2, DENND2B, GRINA, AMOTL2, GBP2, LAMC1, IL15RA, CGNL1, KRT8, L1CAM, THSD4, NHSL3, FHL1, HECW2, MYO6, RASSF4, TVP23C-CDRT4, MEX3B, COL5A3, PCDH1, PRTG, SNX21, DST, RGS3, RHOBTB1, NEDD4, CLCF1, TNFRSF21, PDGFA, JUNB, TMEM44, CHSY1, COL25A1, CELSR3, MVP, KCNN4, LIMA1, PHEX, TINAGL1, H2AC6, TPM2, TNFRSF25, LMCD1, DSE, MAPK8IP3, LRRC75B, EVA1A, ADAM19, ACVR1, CCDC81, MYO15B, RMDN2, WLS, TGFBI, BICC1, RAB31, LITAF, SUMF1, UBTD1, ZNF503, ZBTB46, CAVIN2, OLFML2A, PLD1, RUNX1T1, VDR, PBX3, SPARC, PLEKHM1, SELENOP, AFF4, ARID5B, ADAMTS14, RIN3, RAB32, GRHL3, KDM5B, DOCK11, RGS4, ST6GALNAC3, LAMB1, ADAMTS1, NECAB1, OSBPL10, ATP2B1, B4GALT1, ZFP36L2, ABR, PARVA, RBPMS, LRRC32, HEXA, ZEB1, SERPINE2, ARHGAP1, SMIM14, PXDC1, ADGRG1, NPNT, SPATA20, HMOX1, ROGDI, GDF5, BDKRB2, LRRC41, TAGLN, PYGL, IL7R, CTSF, TTPAL, GRN, DCLK2, ARHGEF3, TPM1, SNX14, FBLIM1, CD59, PTHLH, APBB2, S100A10, INPP1, MOB3C, SRC, MAP2, LRRC15, PPM1H, DDX60L, IRF1, TMEM9B, GNS, INHBA, FAM171B, CREB5, LUM, LAMB2, DACT1, WIPI1, PDE5A, LRRC17, PDZD2, MCOLN3, RIC1, SLC37A3, ST6GALNAC2, CALD1, SH3BGRL3, NTN4, HHAT, COL3A1, APOE, SPATS2L, MAP3K14, L3HYPDH, TMEM119, PLEKHG1, RAB43, REV3L, ARSD, JUN, GAS6, DAB2, GNG12, PTPN21, RCAN1, REP15, PLEKHA2, SNX33, TNFSF15, KIFAP3, SDC2, PIP4K2A, FKBP9, CD44, FHDC1, ROR1, HSD3B7, VMP1, EFNA5, FBN1, IL6ST, MRAS, DHRS3, GAB3, MMP13, MFAP4, NID1, C8orf58, IFNGR2, KIAA0319L, TMOD2, DTX4, MXD1, IGF2BP3, H2BC12, PLPP1, CCDC122, SCHIP1, UBE2H, LGALS1, PDLIM1, ELL2, ARHGAP23, IL13RA1, TRIM47, CYLD, ALDH3B1, VLDLR, S100A6, IGF2R, ITGB3, MICAL1, MYL6, COL8A2, CDKN1A, CRYBG1, CPZ, SPRY4, LASP1NB, LDLRAD4, FUT8, GADD45B, PLEC, PKD2, TSPAN9, TFPI, PMEPA1, CPE, F2RL1, TMEM255A, RAI14, MYO5B, VASN, FLNB, PDLIM2, SEMA6B, SLC2A11, BCL10, NRIP3, DENND6B, MCFD2, ZYX, S100A13, DDAH1, EHD3, CORO1C, ZNF655, CDC42EP3, C4B, TBC1D23, JAK3, LTBP2, TVP23C, AKAP13, PHLDB2, HSD17B14, MICAL2, NPAS2, ATXN1, H6PD, FERMT2, NREP, ENDOD1, STK38, FAT3, ARSB, TBC1D4, KLF6, CHPF, RAPGEF2, ANKRD13A, TMEM217, DNASE1L1, CDRT4, XAF1, RTL8C, SHROOM2, CAMK2D, SPRED3, PTGFRN, SLC2A12, ACOT9, ARL4C, OBSL1, LGR4, NDST1, ENTPD7, FBXO6, SELENOM, PROS1, TNS2, HEYL, MUC1, LRRN4CL, IFI30, NAV3, BAALC, GALNT2, CHGB, C19orf12, FBXO32, CAPN2, HEG1, SYNPO, PLSCR3, TMEM45A, LGALS3, RORA, PTGER4, IL31RA, CCN2, SEPTIN11, PPP1R15A, SPOCK1, PDE3A, FRMD6, NEK6, IL6R, FOXD1, COL6A1, KCNH1, SHROOM3, FNDC5, CTTNBP2NL, ACTN1, PCOLCE, LAMA4, CSPG4, IER3, LHFPL2, VAT1, LIMCH1, CDH3, HGF, SDC3, SMTN, MAPK8IP1, IGFBP6, MPZL1, TP53I3, MATN2, SYBU, PLSCR4, P3H2, RUNX2, S100A2, S100A11, PRSS23, TP53INP1, RNF149, LYST, SEMA4B, DENND5B, ARPC4-TTLL3, BTD, IL32, GATAD1, APOL3, ZNF425, VEGFC, P4HA3, GFPT2, WNT7B, AHRR, THBS1, COL7A1, PLOD2, EPAS1, SCN3B, MBNL2, CD24, GLIPR1, TBC1D2, LOXL2, RFTN1, SRGAP1, STK38L, SMURF2, SHISA4, TGFBR2, LRP1, IDUA, PIM1, GMPR, LTBR, POFUT2, DUSP8, TEAD3, PDGFRL, LIMK1, ARHGAP24, SH3D19, BMP1, C1orf198, CEMIP2, SLC38A7, CYTH3, PML, TRPM2, ZBTB43, JAG1, SEZ6L2, GBP3, ITGB1, HAS3, TMTC2, IGFN1, SNX29, IFIT3, S100A4, CAVIN1, MMP19, SNPH, FGF1, ADAMTSL4, EFEMP2, SAMD9L, STK32B, TNIK, AQP3, TXNRD3, MSRB2, PCBP4, TRNP1, KRCC1, FHL2, DUSP16, PMP22, MRC2, SOCS3, SLC10A3, NRP1, CTIF, MICALL1, MTURN, SLC22A4, IER5L, FYN, ADM, TANK, LTBP1, ABI3BP, RRAS2, KLF5, TPCN1, DLGAP4, TCP11L2, CAPN6, PLAT, SELPLG, CD68, EPG5, SCARA5, PPARD, ANTXR2, QSOX1, CCDC9B, DNAJC16, RNASET2, GAD1, SLC6A17, MDK, SPRED1, MR1, PDLIM7, ELAPOR1, CSGALNACT2, PCNX2, GPRC5A, LSP1, DEPP1, NATD1, PPL, SLC25A18, SPOCD1, CEBPD, TRIOBP, SLC38A2, NOTCH2, PICALM, SMAD3, LIF, KRT80, NXN, FOXC1, ABHD2, DPYD, FOXN3, ARHGEF37, DCBLD2, ADAMTS7, ULBP3, PLAU, CPXM1, KCTD11, MID1, ULBP2, ARHGAP5, TUFT1, MMP2, AOPEP, MCC, YPEL2, HGSNAT, BOK, VSIR, SYTL2, WNT5B, CLDN11, TIAM2, FSTL1, IGDCC4, GAA, IRGQ, SPSB4, MYO1B, OPTN, ARL6IP5, MAML2, YIPF6, LEPROT, SRPX2, CARD10, B3GNT9, IDNK, ATF3, RHOB, TMEM158, VCL, SPSB1, CREB3L1, AQP1, MXD4, CREB3L2, PRAG1, RTN4RL1, ECM2, NKX3-1, DNAJB9, FZD6, CTSB, CPM, EMILIN2, FSTL3, SERPING1, NEDD9, DISC1, COL1A2, NAGK, TFPI2, SERINC2, CHST3, ALPK2, LAMC2, STRADB, COL5A2, NRP2, PHLDA1, MFGE8, GLIPR2, PRICKLE1, DOC2B, HIC1, RIPOR2, ABTB1, PAG1, DRAM1, PTPRJ, MMP24, CELSR1, TRPS1, MSX2, STOM, PDGFC, EFR3B, PLXNC1, EXT1, RSPO3, H2BC18, LAMP1, OTULINL, POPDC2, BCAR3, COLEC12, STOML1, ABCC3, NAV1, ITGA4, COTL1, CRIM1, GALNT10, TEAD1, WNT2B, HIVEP1, HTRA1, SLC5A3, SPRY2, H2BC15, LIPA, RTN4, C2orf92, A2M, PPFIBP1, BOC, PJVK, NAAA, TAX1BP3, TPRG1L, JPH2, SLC41A2, ACSF2, TMEM43, NUAK2, TMEM132A, ZFP36L1, CD274, PTP4A3, MORC3, SLC16A9, SELENBP1, SERPINB8, RND3, IL4R, ITGAV, MAN1C1, CSDC2, CD70, SDC4, TNFRSF12A, CCN1, MELTF, RARB, GBE1, NFAT5, OGN, PLA2G4C, SLC12A4, GGT5, CILP2, SDSL, UST, DAPK3, FHIP1A, HOMER3, ARHGAP29, NCSTN, TSHZ1, MMP11, MTCL1, PLXDC1, EFR3A, PIK3IP1, MPP4, SYT2, SLC20A2, FAM114A1, PITPNA, CLIP2, ABCA1, H3C6, SH3BP5, PHACTR2, TDO2, CDON, DDR1, DUSP1, STK17B, MAMLD1, ADAM9, EPHA3, LAMA5, NLRP1, PLXNA3, SEMA3C, COL11A1, PLAAT4, IFITM2, KIRREL1, METRNL, CSF1, RDH10, IL17RD, LRP10, GPRC5C, ADA, SH3BP4, PNKD, HRH1, PTPRG, BACE1, STAT2, RAB7B, VWA1, LOXL4, MEST, CHPF2, NACAD, KIF21B, PTGES, TGFBR3, HYI, ERCC6, AKAP12, SVIL, LMO7, PTPRB, MEGF6, LPCAT2, CCDC102B, GPC1, MEOX1, CYS1, PDLIM4, LASP1, ADPRHL1, MAP7, SLC16A4, TMEM216, CFB, SEMA3F, SLC35D1, SLC2A6, AHNAK2, SOCS1, MMP14, NPPB, NT5E, MCHR1, IGFBP7, KLHL5, MGAT4B, NIPAL4, CYTL1, NFATC2, CLDN4, PDGFRA, PPIC, ARHGAP27, CCDC80, GSDME, CLIP3, C3orf52, TLE4, LRIG3, LOC102724428, COL6A3, GPNMB, ARSJ, TGFB2, BHLHE40, SECTM1, SAT1, KAZN, SOWAHB, LATS2, SAMD4A, STON1, DENND2A, SH3RF1, NFKBIZ, H4C8, ADAMTS16, TMSB4X, SLC39A13, ZNF697, TGM2, CRISPLD2, LAYN, KLF7, STRA6, CNN1, SNAI2, MARVELD1, AHNAK, SEC24D, PPP1R3B, COL18A1, SPRY1, INSYN1, ARMCX3, CBLN3, COL5A1, INA, BLCAP, STBD1, TRIO, DOCK5, MYO1E, CPA4, LYRM9, GNPTAB, CD82, AFAP1, CCDC149, GCNA, NINJ1, GSN, C11orf68, LAMA2, CTSL, KLF2, LOXL1, GLT8D2, MARCKS, RUSC2, C3, GPR135, SCN1B, PPP1R18, CABLES1, PCSK1, SDC1, CHFR, TENM2, CCN3, C1orf122, SERPINH1, ISLR, PTCH1, BIN1, LMOD1, FOLR1, CREB3, GUCY1A2, TP53INP2, TNXB, AJUBA, MGP, GALNT16, MB21D2, MAPKAPK2, UACA, NFKB1, TCF7L2, AXL, RIN2, LIMS2, TANC1, GPM6B, MSRB3, ANKRD33B, NR3C1, ECE1, SPON2, PIGZ, YIPF2, MTSS2, RBMS3, RIN1, DNAAF9, S100A3, YIPF5, SCUBE3, FIBIN, CYP1B1, PLK3, BTBD19, ADGRG6, MEIS3, SYT11, NPAS4, ADAMTSL5, GBP1, PLEKHG5, MMP23B, MANBA, SEC14L1, TOM1L2, PTX3, CYBRD1, TRPC1, COL6A2, WNT9A, POSTN, ITGA5, CHST2, ETS1, NUPR1, SPEG, PCDH18, SYT12, RBMS2, CEACAM1, LAMB3, MYOF, ITGA11, FAP, PEA15, PLEKHG3, DCUN1D3, ARHGEF10L, S100A16, GARIN1A, FOSL2, ANXA2, OLFML2B, IFNGR1, ANXA5, PRICKLE2, HSPB8, SLFN5, SPTBN5, MICALL2, NOL4L, ITGA1, COL12A1, CFI, COL4A5, AMIGO2, PALLD, THBS3, ENC1, CUL7, SCN8A, ANKRD1, HEATR5A, NUAK1, TMEM86A, MFSD1, ERRFI1, RASSF8, CD276, GPCPD1, TYMP, LRP12, ARMCX2, WTIP, PHC2, IGFBP5, RAB30, PLCD4, STYXL2, TLN2, EPS8, ARHGAP42, GPR176, EYA4, GPER1, LEFTY2, EFNA1, EPPK1, CLIP4, FCHO2, CCDC50, ANGPTL2, PLXNA1, STX4, DOCK3, SYNPO2, SGMS2, NES, ARNT2, PTN, GLS, ACTA2, NEXN, DPY19L3, CTNNBIP1, ZFP36, TTLL3, ABCA8, OPHN1, GALNT1, BMP5, CD63, RBMS1, LYSMD3, HHIPL2, CA12, TIMP2, SERPINE1, MAP4K3, CCDC71L, GPR68, RAB27B, LDB3, RBM24, F2R, SLC43A2, PRKCA, MAFF, COL1A1, FRMD4A, TMEM263, BNC2, SFXN3, LURAP1L, TECPR2, ITPRIPL2, MAP1LC3A, SSC5D, IQCJ-SCHIP1, MYH9, WDR37, STX12, CTF1, EHD2, LACC1, MYLK3, ITGA3, SEMA3B, HSPG2, ARHGEF17, MXRA8, GNAI1, P4HA2, CTSO, CMTM3, HDAC9, LOX, KCTD10, UGCG, EBI3, RAB23, ZNF467, HSPA2, ACTG2, FNDC3B, TANC2, MROH1, RASL12, TSC22D2, ASAH1, LAMP2, H2BC21, GPRC5B, MFSD6, TRAPPC14, RNF146, ZSWIM4, SSTR2, KLF10, VSTM2L, UCN2, SYNJ2, SMIM15, CDK18, RHOC, FN1, IFIT2

Column: media-2.xlsx-S2D_EF_Repressed_genes-Unnamed_1; media-2.xlsx-S2D_EF_Repressed_genes-Unnamed_7; media-2.xlsx-S2D_EF_Repressed_genes-Unnamed_13
Genes (1038): STON1, ST6GALNAC2, PHACTR2, IL4R, PCDH18, PCSK1, SLC2A12, ARHGEF10L, ADAM9, PLK3, ADAMTSL4, PLSCR3, RAB7B, PRAG1, STRA6, ABTB1, ANGPTL2, SOWAHB, PDLIM2, CHSY1, VSIR, INA, OGN, PLA2G4C, HIVEP2, TP53I3, PIK3IP1, RAB32, MEIS3, VSTM2L, TNFRSF12A, GSDME, FKBP9, H3C6, PTPRJ, ACTA2, FCHO2, CPZ, MXD1, JUNB, SLC2A11, SPEG, DISC1, LURAP1L, ARSB, DNAJC16, MAP1LC3A, DOCK11, LRP12, RAB43, TANC1, PTN, MYH9, YIPF5, CTTNBP2NL, FSTL3, CCDC50, SNX33, MEX3B, RBM24, S100A11, STK38L, LGR4, HAS3, ARHGAP5, DST, CD276, GRHL3, FSTL1, DAB2, EFEMP2, DEPP1, HGF, GFPT2, IDNK, OLFML2A, NPAS2, STX12, STAT2, FRMD4A, SYBU, TMTC2, ARHGEF17, SERINC2, ARHGAP23, CTIF, CREB3, SLC5A3, LOXL1, MEGF6, SLC6A17, TANC2, YIPF6, CTSO, FOXN3, ADGRG6, ANKRD1, SELENOP, OPTN, VCL, CSPG4, TMSB4X, TUFT1, GRN, POFUT2, S100A10, POSTN, HSD3B7, MICAL2, SH3BGRL3, ZEB1, TGFBR3, ANXA5, NEDD9, CD24, NXN, ARHGAP42, LOXL2, UBTD1, NT5E, FAT3, TFPI2, GADD45B, COL1A2, GNS, SLC16A4, LEFTY2, SHROOM3, MMP23B, SAT1, MID1, ERCC6, SDC2, ELL2, GNG12, ETS1, PKD2, SELPLG, BOK, IER3, CAVIN1, PTCH1, EHD2, MPZL1, RAPGEF2, PPP1R15A, DPY19L3, LASP1, NAAA, GPR176, REV3L, PHLDB2, ANTXR2, PLEKHG4, FBN1, LIPA, DENND6B, PDLIM4, ARHGAP27, KIF21B, TBC1D2, LAMA4, MMP14, AKAP12, SRPX2, PTPRB, SELENBP1, OSBPL10, SH3GLB1, FHL1, SPSB4, RIN3, LRRC15, CARD10, ASAH1, WNT9A, RAB30, EFNA1, SYNPO2, FOSL2, NAGK, JUN, PTGFRN, KCTD10, UBE2H, AMOTL2, CLIP3, NAV3, ADAM19, NAV1, IL6ST, ITGA5, SYNJ2, DNAJB9, PTHLH, FLNB, MELTF, SPRY2, NDRG4, QSOX1, ARHGAP1, RARB, S100A6, PLXNC1, PLEKHM1, FRMD6, ABR, CYS1, CHGB, PLSCR4, GPRC5C, FUT8, GPRC5B, SPOCK1, CYBRD1, KRT8, COL6A2, MYO1E, ITGAV, LGALS1, DCUN1D3, ABCA1, HSPA2, CPA4, TYMP, CD68, PDGFA, NKX3-1, SH3RF1, CLCF1, GAB3, LAMP2, SYT2, RTN4RL1, IFI30, TRNP1, IGDCC4, KLF10, CREB3L1, REP15, INHBA, CCDC102B, AFAP1, HEG1, BAALC, RTN4, NUAK1, SNX29, NFATC2, CAMK2D, MUC1, MSRB2, MRAS, RIC1, ZFP36L2, RNF146, PTP4A3, SNAI2, CHST3, ULBP2, GAS6, SMTN, KDM5B, PLEKHG1, CD63, SEMA3B, SLC20A2, SEZ6L2, MFGE8, PTX3, GBP2, SOCS3, GALNT10, CD59, LACC1, PRTG, TRPS1, TOM1L2, WNT2B, ENC1, HEATR5A, MGP, HHAT, APBB2, RUNX2, TRIM47, LAMP1, KCTD11, PLCD4, GGT5, SNPH, ABHD2, CMTM3, TTPAL, SLC41A2, DUSP16, DSE, AHNAK2, DPYD, ARHGAP29, MCC, PCOLCE, TCP11L2, TMEM158, TMEM86A, KLHL5, HEYL, NCSTN, SH3BP5, GPCPD1, SVIL, HHIPL2, NUPR1, ENTPD7, CILP2, CD274, S100A13, MGAT4B, COL5A3, NLRP1, CEMIP2, ARID5B, MARVELD1, CLIP2, TPRG1L, RFTN1, RNF149, CORO1C, TMOD2, SECTM1, MCOLN3, ARHGEF3, RND3, IFNGR1, SPARC, BTBD19, ATF3, PTGER4, CHPF2, ZFP36, H2BC15, SRC, TMEM217, SGMS2, PPIC, RGS3, LRP1, C1orf198, HSD17B14, PLEKHG3, SERPINE2, JAK3, ST6GALNAC3, LRRN4CL, GPR68, ITGA4, DOCK5, CHST2, KRCC1, PLPP1, DENND5B, CHPF, IDUA, IL15RA, ARNT2, B3GNT9, PXDC1, C3, TRPC1, SSC5D, CRISPLD2, SCN3B, HSPB8, PPP1R18, TMEM9B, PARVA, TNFSF15, CNN1, PLEKHG5, BCAR3, KLF7, SEMA4B, FIBIN, EPG5, RBPMS, IGFN1, PHEX, ZNF503, CYTL1, SLC10A3, RHOB, UCN2, MROH1, ACOT9, NINJ1, IGFBP7, RAP1B, DNASE1L1, ITPRIPL2, TBC1D23, MAN1C1, TPM2, ATXN1, OTULINL, H6PD, ACVR1, AKAP13, PML, C3orf52, FOLR1, MAML2, RUNX1T1, RNASET2, ZBTB43, CELSR1, IFIT2, NTN4, BDKRB2, CYP1B1, SPRY4, IQCJ-SCHIP1, SLC37A3, RBMS3, TP53INP1, COL12A1, COLEC12, CBLN3, RASSF4, MAFF, PMEPA1, MMP13, GASK1B, IFIT3, LGALS3, NRP1, PDE3A, GDF5, C4B, PIGZ, ITGA1, CDRT4, BLCAP, ADPRHL1, RAB31, PLD1, LMOD1, COTL1, BHLHE40, TVP23C, SEMA3C, RTL8C, IRF1, LAMB2, ZNF697, GSN, GAD1, L1CAM, MYLK3, CTNNBIP1, PRICKLE2, SYT12, FNDC5, CCDC80, PLAU, PHLDA1, ACTG2, LTBP2, LMCD1, PTPN21, SLC16A9, MOB3C, DUSP8, SLC39A13, FAM171B, BNC2, TPM1, KIAA0319L, LYST, LRRC41, KIRREL1, HYI, ECE1, MR1, SOCS1, COL6A3, PIM1, HTRA1, CCN1, GUCY1A2, IL31RA, SPTBN5, CCDC122, ERRFI1, AHRR, MAP6, RAB23, ECM2, TAX1BP3, NEDD4, STX4, TMEM45A, DLGAP4, NFAT5, ACTN1, NOL4L, GPER1, LAMA5, CEBPD, APOE, HIVEP1, WIPI1, GAA, NOTCH2, NACAD, TIMP2, MPP4, KRT80, SDSL, ARSD, FHL2, PDE5A, TNS2, CEACAM1, RIN1, TNFRSF25, PDGFRA, ANKRD33B, TEAD1, ADAMTS1, ANXA2, IL32, EXT1, SLC25A18, RDH10, XAF1, JAG1, TGFBI, GPC1, NPNT, TRPM2, CGNL1, RRAS2, COL25A1, RCAN1, BTD, CFB, AHNAK, LRIG3, AFF4, GLS, AMIGO2, IL6R, SSTR2, STOM, EFR3A, DOCK3, THBS1, DDAH1, IFITM2, F2RL1, MMP19, CSDC2, TVP23C-CDRT4, PTPRG, EFNA5, TAGLN, LAMA2, SMIM14, MAPK8IP1, DENND2A, SCN8A, MAMLD1, COL5A1, SPSB1, CAPN6, NRIP3, LAMC2, CELSR3, SERPINH1, NIPAL4, RHOBTB1, F2R, TTLL3, RAB27B, PCDH1, TMEM255A, ABI3BP, JPH2, VWA1, MORC3, VEGFC, SPATA20, SPRY1, COL7A1, SPATS2L, TMEM263, CLIP4, RBMS1, SEC14L1, ANKRD13A, MVP, ATP2B1, SNX21, CRIM1, LMO7, SERPINB8, DENND2B, GALNT16, RGS4, PIP4K2A, DRAM1, NHSL3, ENDOD1, AQP1, IL13RA1, MYO1B, P4HA2, TRAPPC14, HSPG2, S100A3, SLC38A7, SERPING1, TCF7L2, EPHA3, L3HYPDH, ZBTB46, PPP1R3B, RHOC, PLAAT4, NES, NECAB1, MCHR1, TSC22D2, CD44, SCHIP1, THSD4, LIMA1, LITAF, H2BC12, MSX2, LIF, SPON2, IL7R, SLC22A4, SCARF2, MMP11, GPR135, ITGA3, SCN1B, SEC24D, PALLD, PYGL, AOPEP, FAM114A1, GARIN1A, MAP2, COL1A1, RORA, PDLIM7, LRRC32, CHFR, TENM2, ADGRG1, TGM2, SHISA4, MTSS2, FZD6, LPCAT2, ROR1, SEMA6B, CPXM1, TPCN1, COL3A1, IGFBP6, PRICKLE1, RASSF8, ARMCX2, TMEM216, BMP1, KAZN, SMURF2, MB21D2, DAPK3, ZYX, MAPK8IP3, RSPO3, SLC35D1, CSGALNACT2, CCDC9B, B4GALT1, MXD4, SRGAP1, UST, MMP2, NREP, LAMB1, CPE, DDX60L, LAMB3, EVA1A, HEXA, CUL7, INSYN1, LIMCH1, TRIOBP, WNT5B, PPFIBP1, C19orf12, CDC42EP3, CLDN4, APOL3, DDR1, WTIP, MICAL1, ULBP3, SHROOM2, BIN1, ARHGEF37, LRRC17, P3H2, MATN2, MYL6, EBI3, WLS, CDKN1A, ZNF467, TSHZ1, TEAD3, VLDLR, P4HA3, ROGDI, IL17RD, LRRC75B, GPRC5A, PMP22, CTSL, SDC4, KLF6, ITGB1, EYA4, HDAC9, LTBR, MDK, RIN2, FGF1, VAT1, CCDC71L, GNPTAB, AQP3, COL5A2, FBXO6, SPRED3, MYO6, FHIP1A, SLC38A2, SYT11, MBNL2, CTSB, TLE4, TMEM132A, HECW2, FYN, PPARD, MMP24, PPL, COL18A1, COL4A5, HOMER3, PDZD2, LATS2, TFPI, SAMD4A, LAYN, ADAMTS14, EPPK1, MCFD2, FHDC1, ITGA11, YIPF2, ELAPOR1, TECPR2, VMP1, PPM1H, LYSMD3, PDLIM1, STK38, TP53INP2, UGCG, MSRB3, BMP5, HGSNAT, ADA, BCL10, KLF5, EPAS1, GBP1, MFSD6, NR3C1, SH3D19, ACSF2, DACT1, PCBP4, CFI, IRGQ, TGFBR2, COL8A2, TNFRSF21, LDLRAD4, TBC1D4, STOML1, ARL6IP5, TANK, CYTH3, CALD1, GLT8D2, SDC1, H4C8, PEA15, STK32B, LSP1, CD70, LEPROT, SYNPO, PDGFRL, S100A4, CDH3, SFXN3, DCBLD2, PBX3, GNAI1, GPNMB, ADAMTS7, LAMC1, AXL, CCDC149, DNAAF9, OPHN1, TIAM2, GRINA, PLAT, PLXNA3, C1orf122, MAP7, NATD1, TNXB, ZNF655, LIMK1, ABCA8, C8orf58, TNIK, PRKCA, INPP1, PDGFC, ALDH3B1, DHRS3, DUSP1, RAI14, SEMA3F, HIC1, GBE1, LOX, FN1, IER5L, AJUBA, FERMT2, SLC12A4, IGF2R, CTF1, MAP3K14, PHC2, MFSD1, METRNL, ARL4C, OLFML2B, GCNA, PCNX2, FBLIM1, POPDC2, CCN2, CREB5, MTCL1, NFKBIZ, GATAD1, EHD3, TSPAN9, TXNRD3, CDK18, MARCKS, ARPC4-TTLL3, GLIPR1, GLIPR2, LIMS2, SPOCD1, CA12, IGFBP5, ADAMTSL5, RUSC2, STBD1, HRH1, CAVIN2, ALPK2, H2AC6, SMIM15, GALNT1, A2M, NPAS4, VDR, CABLES1, CTSF, TMEM44, NUAK2, PITPNA, PLXNA1, NEXN, CCDC81, PRSS23, LDB3, EMILIN2, THBS3, BACE1, ISLR, FNDC3B, TGFB2, GBP3, SMAD3, PLEKHA2, NID1, GALNT2, TMEM119, COL6A1, IFNGR2, MTURN, ARMCX3, ARSJ, RFLNA, DTX4, MYO5B, LUM, NEK6, ADAMTS16, PAG1, MEOX1, PNKD, IGF2BP3, MEST, SH3BP4, DCLK2, ARHGAP24, NRP2, ITGB3, YPEL2, ZSWIM4, CREB3L2, KCNH1, PTGES, SYTL2, SCARA5, LRP10, COL11A1, TINAGL1, PLEC, FBXO32, MXRA8, SUMF1, CPM, H2BC18, SLFN5, CLDN11, BOC, PLXDC1, MAP4K3, OBSL1, ABCC3, ZNF425, ADM, KCNN4, PICALM, CD82, RASL12, PJVK, KLF2, UACA, MICALL1, BICC1, MYO15B, PLOD2, RIPOR2, SERPINE1, NFKB1, RMDN2, TDO2, ZFP36L1, MFAP4, NPPB, FOXD1, MAPKAPK2, VASN, FOXC1, FAP, LHFPL2, EPS8, SLC43A2, SNX14, PROS1, H2BC21, MICALL2, TMEM43, GMPR, SAMD9L, C11orf68, RBMS2, LTBP1, SDC3, GPM6B, TRIO, SPRED1, DOC2B, LOXL4, KIFAP3, STRADB, WDR37, LYRM9, CAPN2, MANBA, MYOF, SLC2A6, CSF1, MRC2, S100A16, EFR3B, HMOX1, WNT7B, STK17B, S100A2, NDST1, CYLD, TLN2, CDON

Column: media-2.xlsx-S2E_EF_Activated_genes-Ebegboni_et_al_Supplemental_Table_S2E_Decreased_expression_following_depletion_of_EWSR1_FLI1_TC-32_TC-71_and_A673; media-2.xlsx-S2E_EF_Activated_genes-Unnamed_6; media-2.xlsx-S2E_EF_Activated_genes-Unnamed_12
Genes (931): KCNN1, FAM181B, MYO10, CDT1, RMI2, LIG1, H2AZ1, ESCO2, PTGER3, LIN52, NUDT1, CDC25C, SKA1, FMC1, MRE11, RBM11, OLFM1, CPB2, ATP1A3, FBXO16, MTMR6, NCAPD2, CDK2, UBE2T, CFAP119, CEP128, RAD54B, CDH12, FOXM1, RNASEH2A, FADS1, PCSK2, FAM78A, UBE3D, SPC25, FDXACB1, NCAPD3, SPAST, TECR, MRPL42, OSGEPL1, ITGB3BP, CCNB1, PKHD1, EFNA3, MYB, HMGN5, RDM1, GYG2, ICAM5, CHAC1, ICAM4, TMEFF1, HOXD13, STMN1, CCDC7, CIAO2A, KIF23, TRIM71, TMEM256, INAVA, NTRK1, LRATD2, LYRM7, CDCA5, RUBCNL, XAGE1A, CENPW, NEMP1, CEP131, SOX2, BARD1, VAV1, DYNLT2, CENPH, EFCAB7, RUMY2, UTP18, ZMYND10, GET1, CENPQ, BHLHE22, MIS18BP1, SCML2, ANXA2R, SLC2A4, PCDH17, SFMBT1, WDR18, STAC3, MASTL, ZNF519, TUBB, ANKRD46, FKBP4, NRM, HSP90AA1, FAM110A, C21orf58, MCM10, JAKMIP2, GRTP1, EMC9, NPY5R, CENPM, INCENP, BUB1, BDH1, ELP6, UBE2S, DNAJC24, SLC36A4, MYEOV, H2BC9, KNTC1, HSD17B7, RNF125, ISL1, ECSIT, KIF20B, IDH1, LRRCC1, MYORG, PSAT1, PNMA2, PHF7, C1QL1, MSH5, DHFR, IPO5, RPA3, PADI2, RFXAP, CHAT, CACYBP, SAPCD1, AURKB, RUMY4, CDK1, PECR, NKX6-1, SLC1A4, MFAP3L, DBF4B, EPC1, NCAPH, SYNPR, FEZF1, GTSE1, MMD, RAVER2, TMCC2, COA6, EFNB1, PKP1, ABHD3, RADIL, FLI1, CDC45, BARHL2, EEF1AKMT2, NIF3L1, GNB4, ID2, BEST1, CTH, CDKN2D, SHCBP1, ORC1, RMND5A, PLK1, MAST1, TMEM52, TIMM29, ASIC2, VRK1, ARL2, CNIH2, TMEM107, ASNS, CACNA1I, GNB1L, BCL7A, HMGB1, LOC730098, POLD3, KLHL25, MACROH2A2, TAF5, TIGD3, KLF15, RRM1, LRRC45, PHOSPHO1, DAPK2, RAB39A, CYRIA, NCKAP1L, P2RY1, HSPA14, ONECUT2, IQGAP3, BLM, MTBP, POU3F1, DTYMK, TEX15, MED23, REEP4, BIRC5, E2F2, LSM4, CHAF1B, CEP55, CSPG5, TMEM109, KIF4A, TFAP2B, MMS22L, SCNN1G, E2F8, FBXO43, MTRF1, NRGN, GINS2, CEP57L1, TCF19, OIP5, GNAZ, TSPEAR, MYBL2, NSD2, CCNB2, MMAB, FADS2, SLC37A4, LACTB2, LIPI, DDB2, MCF2, ENPP3, MBOAT1, SUGT1, CENPE, MND1, KIF24, ADGRG2, FANCA, PARP2, METTL4, SUV39H1, FDXR, DIPK1B, KICS2, CCNA1, DDX11, IQCC, CEBPG, TDRKH, XKR5, SHMT2, CELF5, RUMY3, FAM161A, PKMYT1, KHK, GPSM2, LIN9, ATG4C, RAD51, ZNF850, TNFAIP8, TNNI3, DCXR, USP1, OLFML3, HSPH1, UQCC6, ZNF695, TYMS, KIFC1, GPR174, XAGE1B, KIF18B, XTBD1, BTG3, HMGB2, MXD3, DRP2, PMEL, NDC1, NAA38, CLVS2, PRC1, PABIR2, NUDT12, MCTS2, POLE2, NXPH3, C1orf226, CEP152, SKA3, DPAGT1, EIF4EBP1, FANCG, FAABTP, POC1B-GALNT4, DHRS13, ATP6V1C1, C1QL4, SLF1, PRELID2, PIGX, TRAIP, TEDC1, PTTG1, LRRC51, OR4E2, ARV1, SV2A, PSIP1, PRADC1, NDC80, LIN7B, NWD1, ARRB2, MCM8, SHMT1, CIP2A, LNP1, HJURP, MAP7D2, DSCC1, PPP1R1A, TFAP4, PBK, SFXN2, AKAP7, WDHD1, CDCA8, XNDC1N, PROSER2, SYNDIG1, FIGNL1, MTFP1, DEPDC1, XRCC2, NUDT11, ITGB2, FOXD3, MESP1, FUZ, POLE, MTCP1, QTMAN, ASPM, B3GALT9, GCH1, CDPF1, NUP35, CCDC138, OTUD1, FDX1, NAF1, GEMIN6, RNASEH2C, RNF168, FAR1, GRK5, SLC9A6, ITM2A, EEF1E1, TACC3, RTN3, CLSPN, CCDC150, HMMR, POLA2, LONRF1, HROB, MNS1, DDIAS, TONSL, GLG1, RBL1, HSD11B2, INIP, CENPN, RUVBL1, RTN4RL2, ZNF114, BLMH, ALMS1, NTAQ1, NPTXR, CCSAP, GPN3, TEX19, CHST5, UCHL5, SPIN4, CCDC61, CDCA3, H2AZ2, METTL3, SERF1A, CYP4F22, CCK, SLC25A10, PLPP6, ALK, NFATC3, AKR7L, CLEC18B, NXPH2, KCNJ14, MED22, ACBD7, TMEM79, ATAD5, CHTF18, TMEM106C, CTRL, WDR54, HIRIP3, FANCI, DHFR2, LOC102724560, SV2B, CHEK2, PAXIP1, RAD51B, ID4, ENO2, KIF22, ZNF497, PRPF38A, CENPC, CKAP5, AMER2, LMNB1, DPYSL5, REEP1, HPF1, POC1A, KIF20A, HELLS, SAPCD2, PCNA, SNRPA, TMEM160, POLD1, STEAP1, DDX39A, SLC19A3, AARS1, CDKN3, DZANK1, NALF2, GAMT, EZH2, MRPL48, CSE1L, IMMP1L, E2F1, RAD23A, AMN1, ACOT7, AAAS, NRARP, ANP32E, NCAPG, MCM5, PGLYRP2, HAUS7, FANCB, PDXP, TOP2A, SLITRK3, TROAP, GDPD1, MCM7, PRKCB, MGME1, POLRMT, TRIM36, FAM111B, PIF1, LIPT2, MPHOSPH9, CEP97, SPA17, HOXD8, NEIL3, ELL3, ATP1A1, EEF1AKMT4, WRAP53, DOC2A, TMA16, POU3F2, KIF11, CHAF1A, DNMT1, MRPL57, PIMREG, PAX7, SMC2, KATNAL2, DIAPH3, ARHGAP11A, PLK4, PSRC1, SLCO5A1, ARHGAP19, CHEK1, CCDC15, TOX3, MKI67, LMO3, DENND2C, FIRRM, MCM4, CBX2, CKS2, DKK2, GAS2L3, CCNA2, CDK5RAP2, KCNAB3, RFC4, AMN, PIH1D1, DNAAF3, CAND2, INTS2, EFCAB11, CFAP298-TCP10L, AK7, SAE1, SSUH2, TAFA5, RFC3, CKS1B, ARHGAP11B, TEDC2, TUBD1, SERTM1, GIPC3, ABCB6, FZD1, CLCN5, HPRT1, DARS2, RFC1, NKX2-2, TYSND1, EAF2, GRM2, MCM3, MYCN, RECQL4, SASS6, TIPE1, TPX2, GLA, EFCAB12, CENPI, SLC30A3, WWOX, SHANK1, CADPS2, LRRC20, FANCM, CTDSPL2, SCLY, COX17, MELK, BRIP1, RANGRF, RASIP1, MSH2, FLT4, KANTR, LOXHD1, AURKA, PLA2G4A, SKA2, DNAJC12, ESPL1, TYW3, ZGRF1, ZNF684, CCHCR1, MAD2L2, HSPA1L, RAD54L, TRMT10A, UQCC3, PXMP2, PPARGC1B, SMC4, TRIB3, PDE1B, STPG1, RAD51AP1, KDM4D, PALM3, DCDC2, IGSF9, PDIK1L, CALM1, FEN1, TESMIN, ZWINT, TTC33, RACGAP1, MSH6, TUBGCP3, UBE2V2, HES6, LRFN2, RPL39L, RHNO1, KIF15, CEBPB, CKAP2L, RPA1, MRM1, COQ3, NELL2, EDA, EME1, CPAP, RBM38, HOOK1, SLFN11, ARHGEF39, PRR36, UGT3A2, ACTN2, CCDC77, SHISA6, CD79A, ERCC6L, ENDOG, XRCC3, RECQL, PROK2, CCDC181, FAAP24, RBM44, KNL1, GINS4, POLA1, RHOV, MORN4, E2F7, RIMBP3B, GOT1, TMEM97, EPOP, ANKRD9, PPFIA3, MAD2L1, EXO1, CCDC171, HASPIN, LRRC58, ULBP1, RNF26, RUMY1, LEAP2, LSM6, REEP6, ZNF718, DLGAP5, TLCD3B, NEFH, TMSB15A, EVX2, SACK1D, KYAT1, TRMT9B, SP4, SLAIN1, NSG1, TMEM229A, SNX22, CCNF, RAX, RHOH, WDR76, RAVER1, FBXO48, POLQ, ASRGL1, DCTPP1, SPAG5, RFX2, NEURL1B, TOPBP1, MPP2, ADM5, SAC3D1, DLX6, KIF2C, TCHP, RNFT2, CCDC167, IGFLR1, ECT2, TIMELESS, SLC27A5, MCM6, USP37, FANCD2, SFR1, RAD9A, CTSV, ACYP1, GFRA2, TUBB4A, NQO2, CEP72, OBI1, DCC, PAPOLA, NCAPH2, GRP, NCAPG2, OPCML, CCDC74A, SEC11C, SPC24, NEK2, CDC25A, ASF1B, PAX6, CENPX, C4orf36, ABHD6, PCK2, TICRR, KIF14, ITPRIPL1, SPATA6L, BDP1, MAPT, TEKT2, NASP, SLC68A1, SLC25A11, KIAA0319, THAP10, TBCD, KATNAL1, LRRC10B, CENPS-CORT, MTFR2, HAUS4, WDR17, PCLAF, DLG2, RTKN2, ESRRB, SFI1, MDC1, ST8SIA5, CENPF, COMMD8, PRIM1, KCNE3, CENPS, CENPK, BUB1B, PROKR1, DTL, SLC5A6, CEP135, DUSP26, TMPO, NHLRC2, DCLRE1A, C5orf34, DUSP19, NPY1R, SGO1, TSPAN33, SYP, FCHO1, HPDL, TAFA2, NUF2, PPP1CC, NUSAP1, EPB41, CARHSP1, PDE4A, FBXO24, CETN3, PCDH10, MYOM2, BRCA1, ZNF852, LAMP3, CES1, PASK, TERT, CEP85, CENPU, DNA2, CCDC18, CENPA, KLHL17, CCDC121, KIF18A, CKAP2, ARHGAP33, SLFN13, ZNF30, DNPH1, ADRA2C, TBC1D31, ACTL6A, TTF2, IMPDH1, STEAP2, PAQR4, CCDC163, ARHGEF26, DEPDC1B, LRFN1, NOS1AP, PRRT4, DHRS11, ZHX1-C8orf76, PTPRZ1, FGFR4, RAB3A, DAB1, FBXO5, TSPAN13, RRM2, SUZ12, BRCA2, SRD5A3, ZNF331, MED30, BCL11B, CDKN2C, TTK, UBE2C, HS3ST4, ZRANB3, SLFN12L, DLX5, G2E3, ATAD2, GINS1, BOLA1, RCOR1, LANCL3, CDC20, PARPBP, GMNN, TUBA1B, ADAT3, TK1, CARNMT1, NTHL1, DBF4, TMT1B, RFC2, TMC5, CDC7, RASAL3, ATP5MC1, CIT, ADRA1D, LRRC34, PRR11, HAP1, PRPH, SH2B2, FKBPL, ZNF878, DLGAP1, CCND1, CEACAM6, SYT6, GGH, TPTE2, SH2D2A, KDSR, IARS1, MCM2, ZCCHC12, GSTM4, DUT, SH2B3, WDR62, CNTRL, RIBC2, SGO2, DEPDC4, DCLRE1B, MTRFR, PAXX, CCP110, DPH6, B4GALNT1, PHGDH, KCNA2, WBP11, NR0B1, TRIP13, NUDT15, CRMP1, MRTO4, CDCA2, CDH23, AP4B1, SSRP1, NUP155, MZT1, SLC43A1, ZNF165, PTPRU, SORD, DSN1
